Source: Rummagene, which extracts columns of genes from supplementary tables. Genes are given as human symbols even where the study used another organism, and not in the table's order.

Genes (285): KIT ABCB9 GGA1 STX8 BLOC1S1 SYK AP3S1 ZFYVE16 PIK3CG CTSV HMGXB4 GLB1 SRPX VPS16 HSPA8 IL4R SPAG9 CLN5 TGFBRAP1 ATP6V0A4 LAMTOR4 ARRB1 LAPTM4B HYAL1 CD300A AGA CTSD PSAP UBE2Z IDUA LAT SLC11A2 VPS18 NDEL1 LAPTM4A HOOK2 GUSB CTSK ATP6V0C SLC17A5 VAMP7 PIK3CD PLEKHM2 TXNDC5 PLEKHM1 GALC FUCA1 ACP5 PPT2 HEXB VPS52 SCYL2 SUMF1 ATP6V1H DNAJC6 VAMP8 GNPTG VPS11 PIP4K2B MCOLN1 IL4 TMEM106B HPS6 CTSL RAB7A AP3M1 CHGA RAB39A TSLIG3A ADRB2 MT3 HGS SLC11A1 SQSTM1 SLC7A8 GNPTAB VAMP2 CTSA PIP4K2A MFSD8 SPTBN5 PLA2G3 ARSG AP1B1 SPNS1 RUBCNL LAMP3 AP1S1 ATP6V0D2 ATP6V0A1 FTH1 IFT46 ENTPD4 SGSH KIF13A BTK LAMTOR5 IGF2R PIP4P1 TRAK1 PIK3C3 RAB34 RNF128 PCDHGA3 GAA TMEM175 AP1M1 CTSG LAMP2 DENND3 FGR NPC1 S100A13 SLURP1 PLA2G15 ARF1 CCL14 VPS51 RAC2 RAB14 SPHK2 MAP1LC3A ATP10B AP1G1 NEDD4 KIF1B PRICKLE1 IL13RA2 AP3B1 RAB12 MYH9 SNX27 FER LAMTOR1 CTSF SCGB1D1 ACD IDS CTSW FERRY3 GM2A GALNS GCC2 DEF8 CLTB SORL1 MYO7A BORCS6 RASGRP1 NPC2 CLTC LIPA CD63 GATA2 BLOC1S2 MGRN1 AKTIP LYN ASAH1 BECN2 VPS4A CTSS CHMP5 BLK ANKFY1 SNX16 IL13 LAT2 TSG101 MANBA PTGDS CD164 ATP13A2 VPS39 TFEB CTSZ FES CLN3 SNX4 GGA2 CTNS ADGRE2 CD81 PTGDR SMPD1 ATP6AP1 AP4E1 AP3M2 VPS54 FTL AP4B1 AP1M2 LGALS9 ATG14 PPT1 SCARB2 MAN2B1 VPS53 USE1 VIPAS39 STXBP1 HMOX1 MRGPRX2 RILP VPS33A ATP6V0B NCOA4 CPLX2 CTSB ARL8B LAPTM5 KXD1 CD84 P2RX7 ARSA SORT1 AP4M1 BORCS5 GGA3 RHOB NR4A3 GLA CTSH PSAPL1 AP1S2 STXBP2 GPRASP1 ABCA2 LAMP1 SH3GL2 CDX2 CLNK DNM2 SH3BP4 RAB3A ATP6V0D1 CTSC MAP6 SYT7 AP1S3 LRRK2 ATP6V0A2 CLTCL1 RAB20 GNS UNC13D NEU1 HOOK1 FLCN CLTA GAB2 PDPK1 VPS41 PCSK9 TCIRG1 MTM1 LYST TPP1 CORO1A AP3B2 HEXA AP3D1 LGMN AP4S1 M6PR AP3S2 CTSE MTCH1 GBA1 VPS4B CTSO CBL HOOK3 HDAC6 CD68 SYTL4 ACP2 GYPA EHD3 FOXF1 RBSN ARSB CLU MILR1 VPS33B
Column: Table1.xlsx-Table_S1_Genes_associated_with-Unnamed_10

Genes (1644): SOX4 CWC15 GINS4 LRP5 FAP HTT PRKCQ HRAS KIF23 PAK6 RGS14 CUL1 RHNO1 GTSE1 HINT3 POLD1 RUNX1 NEIL3 WDR43 GINS3 TTC28 SLC22A3 TTC14 USP13 PIF1 KATNB1 SSR3 PIM1 SMARCB1 ATAD2 BTRC POLK VCAM1 NR3C1 PPP2R2A ARHGAP19 TGFB3 PLK3 KIF18B RRP1 ABRAXAS2 KIF5B NFIC CDK14 RGS3 TMEM140 GSE1 RB1CC1 DCUN1D3 DONSON USP16 SETMAR NME6 TADA3 BTG2 PPP1CB SGCD PSMA1 CHML KNSTRN ESPL1 POLQ DEK UBXN11 KIF4A ARL6IP1 NSL1 IGF2 CENPO OGT NPM2 DLGAP5 RMI1 TUBB3 HSD17B11 CAV2 CIT LBR ZNF141 CDK20 KIF25 CHEK2 GADD45G HP1BP3 USP47 PKD1 CDC45 BMP7 GIGYF2 ACYP1 GDF15 CERS6 TAOK3 PSMA8 EXO1 CHMP3 PILRB CBX3 CCNG1 RING1 RFWD3 PSMD4 TP73 PSMB8 CIP2A KIF20A ACVR1B KLHL9 PAK1 JTB FADD TTYH1 DKC1 ECD RANBP2 SAE1 BTNL9 PLK2 PTAR1 UBR7 DUSP12 MCIDAS SLFN11 DNMT3A RAD51B SEC13 PSMB3 FGF10 INTS13 GINS1 DACT1 DYNC1LI1 RNPC3 MPLKIP ZMYM1 UBE2T UBE2D1 LIX1L TAL1 CDC20 BMI1 USP1 OSGIN2 CYB5R2 BECN1 BABAM2 ARL8A CDC34 TRA2A FHL1 BTC FZD9 CSNK1D PIM2 EIF4EBP1 NINL KANK2 USP22 PRMT5 FBXO43 FOXC1 MELK NIN MTCL1 PHLDA1 CSNK1A1 RECQL4 POLD4 CHMP1A PKMYT1 PRPSAP1 RBBP8 BRIP1 SLC25A27 PDXP SVIP AP4B1 FOXA1 CD2AP SMAD4 ADH4 DSCC1 SRSF3 LMO4 CACUL1 NUP88 CALM3 BIN3 ABCB1 NDEL1 HUS1 REEP1 NUP50 RFC3 CDK5RAP3 ANXA1 GAS1 TIPIN CHAF1A YWHAB INTS7 SKA3 DUSP3 LSM11 PPP3CA DCTN3 RHOBTB3 RFC5 FZD3 NLRP2 EGF ACD TPX2 PID1 MIS18BP1 RERE MAPK13 FANCA TPR HCFC1 KCTD2 POC1A POGZ ABCC2 HJURP ACTR8 PPP5C DDX3X PSMD8 PSMC5 MET DHFR2 CLIP1 MAP9 DET1 FOXK2 FRZB RPRM POLA1 PMEPA1 CENPS USP3 TTC31 CPNE8 POLD3 CLTCL1 ATRX MAEA NOLC1 FER DYNLT3 THAP1 TGIF1 LENG8 NMB PSMD10 MTBP NT5DC1 CEP78 CDKN2A NSUN2 KPNB1 AMD1 BAIAP2 TOP2A SLC25A36 CREBZF ATXN1L LNP1 MIS12 ACVR1 SPICE1 PPP2R5C CUL2 MAU2 SLC6A4 CENPQ CDC14B TLE3 CIITA CRLF3 PPP1R12A OIP5 TACC3 TSKU DNM2 ARL4A RAD18 USP2 BTG4 PHOSPHO2 KIFC1 PSMC1 ANAPC15 CAPN7 NEUROG1 CEP152 TOP2B UBE2E2 POLD2 ARHGEF10 LMLN ARTN ZNF367 SRSF7 ADGRG6 BHLHE40 GSK3B FANCI TGFA SH2B1 SAP30 PBK CNOT10 AJUBA ASIP PMS1 PSMG3 LMNB1 ZNF830 GADD45A NUF2 CSNK1E CDKN2C LIG1 HORMAD1 MCM8 SPC24 CDC5L ABCC5 CHMP4B RPS6KB1 SEM1 AFAP1L2 CLASP2 LRRCC1 CEP135 TUBGCP2 MCMBP BRSK2 TRAIP FBXL15 MIS18A AIF1 HNF4A YWHAG BCL2L1 ARHGAP11B LIN54 KAT14 SFPQ PARP3 DCTN1 CENPF SENP2 KRAS AFAP1 CDK7 PCED1A NEK6 TENT4A PTCH1 SMARCD1 FLT3LG MITF GCLM CHMP4C CTDP1 KAT2A PSMC2 ORC5 HOXB4 USH1C AOC3 TTK CKAP2 TRIP13 SDCCAG8 PTP4A1 SPRY1 KIF18A TUBD1 CDKN2D POM121C NCOA5 SRSF5 SMC4 NEK2 DLG5 FBXW5 HDAC1 PSMB1 PRKAR2B SOCS2 TMEM8B MCM4 GOLGA8A NDUFAF6 DLX4 RRM1 SNRPB2 UBA52 CHMP4A JADE1 IFIT2 NKTR TMEM243 NUP37 PHTF1 RAD21 YWHAE SACK1D ANAPC5 ABHD10 CNTROB MASTL TCF3 BABAM1 PRR5 VPS4A CEP350 RBL2 NBN NDE1 INCENP E2F1 DGKZ UNG REEP3 MCM6 SMC5 STAG2 CEP63 GFI1 PSMD1 PKN1 UBE2D3 TTF2 ATM DIS3L2 HIF1A KIF2C TUBB4B PSMD13 CAMK2A SPHK1 RTEL1 APEX2 UQCC1 RASGEF1A DR1 ARHGEF2 USP17L2 PDGFB TUBB MYC CNEP1R1 ODF2 TUBG2 YWHAZ MARK4 RNF8 FBXL7 PSME1 TYMS KBTBD2 CEP72 CEP76 NUCKS1 INHBA STK26 HINFP REEP4 KHDRBS1 TFAP2A SMTN ASNS NFYA PDGFA IVNS1ABP WDR81 CDC42EP4 COP1 PKD2 ADM5 GML SINHCAF ARHGAP42 MUC1 MZF1 GOLT1B TOMM34 TGFB1 DRD3 SEC62 ZNF207 ZRANB2 DHX8 CDC14A CNOT6 CCDC90B ZNF593 NUDT4 ZNF587 EDN1 DCTN6 ANGEL2 HES1 NEK9 MBD4 CNOT6L SKP1 DIAPH3 CALM2 DEPDC1B MTURN SPDL1 SLF1 BAG3 SAPCD2 ASPHD2 TAF2 MOGAT2 RAD51C CHMP2B ZNF852 ZCCHC10 TUBGCP3 AKAP8L SMC1A NUMA1 CCND1 PIN1 PSMG2 RPA4 WASL BTBD3 GPNMB RAD9A LRRC17 RPS27 CDK9 UBC ZPR1 ARID3A PTPN9 OFD1 MAD1L1 KLHDC9 MID1 PPP2R5A PAK5 CYLD CLASP1 MYBL2 CDC7 USP8 CCDC180 MAD2L1BP PRKDC RPA1 TERF1 ZNF365 CEP131 WNT9A DZIP3 EP300 FGF13 CRK STMN1 CEP41 CSNK2A2 NBPF10 CTCF TTC38 PHF8 RNF126 PPP2R1B MIIP SIRT2 RNPS1 XRCC3 TROAP PML BIRC2 MBOAT1 SPC25 HSPA8 TOPBP1 CCNB3 EZH2 FANCD2 ATL2 TNKS APP NUP35 SIRT7 ORC6 PSMD14 USP6NL ATRIP PSMD11 TUBA1A TOM1L2 PARD3 RBBP4 TOB2 PSMA4 SPAG5 USP44 OTULIN MLLT6 PTPA DIS3 YWHAH MTPN KLHL42 CLSPN SFI1 CDK13 ITPR1 NUP210 NDC1 CDH13 SEPHS1 RBM38 CREBRF CFLAR PPP6R3 FIGN KCNH5 RAD51 PIBF1 AOC2 RPA3 CCDC150 TUBG1 BID HMMR CHEK1 ADGRE5 CDKN1A SAXO6 PPP2R5B KATNBL1 WDR62 ESD KDM4A POLR1A OPTN CDR2 AURKB CDK4 SIN3A TUBA4A POLR1B CENPU CEP70 SCRIB ANAPC13 ENOSF1 CFAP90 E2F6 PET117 NEK1 BIRC6 ZMYND19 CD28 PTTG2 NUP214 GADD45GIP1 PSMC6 TIMP2 CENPL HECA FOXN3 FXR1 MKI67 NEK4 BORA STAG1 ANAPC11 NCAPG CHAF1B GAS2L3 NUP85 PLK1 SETDB2 ENTPD5 SH3GL2 KIF4B SDCBP HELLS TUBB2A BUB3 PC GBF1 BRINP3 FBXO31 RFC2 CCND2 SRF LUC7L3 QRICH1 WNT10B PIM3 UBA3 CHMP1B MORF4L2 RAP1GAP JADE2 PIMREG BUB1 YY1 COL7A1 FGF8 PSMD3 HSP90AA1 RHOA NUP93 GPR132 PPP1R9B PLCB1 ZNF385A CENPH NUSAP1 GSPT1 BOD1L2 TRIOBP ABCA7 TEDC1 NUP54 UBE2S PCNT CENPW PPM1D HEPACAM2 MRPL36 E2F2 POLE2 PRMT1 HDAC2 ARHGDIB INPP5K SORL1 CDC25B CXCL14 TFF2 CCNE2 CFD CNTRL ARPP19 MAD2L2 FYN CDCA2 AFDN NLE1 G3BP1 NEDD9 TUBGCP5 EGFR SAP30BP TIMELESS CCNY PAK2 GPSM2 IL6 RANBP1 GEN1 KLHL22 RUMY2 COASY LTBP3 AKIRIN2 SFN RNF2 NCAPH HAUS7 GOLGA2 TMCC1 TDP1 VANGL1 SIK1 NCAPG2 IDI2 EML4 BRINP1 CNOT8 DBF4 JPT1 HMGB2 UBB SUGT1 CADPS INO80 KIFC2 XPO1 CEP57 SLC44A2 MRPS18B TGFB2 KLF6 USP53 SLC25A15 CARM1 CCDC88A CCNH RNF32 POLA2 PCDHGA5 MCM7 TUBB4A KIAA1586 BRD4 RNF20 SMC3 SMC1B MAP4 DYNLT1 WEE2 PPP1R1C CCAR2 MZT1 CDC123 INSM1 KDM5B SMARCA4 MDC1 ANKRD36 ADCY6 SUCLG2 HMGA2 RAB11A FSD1 SLC38A2 PPP2R5E TMOD3 RAB8A NCAPD3 RBX1 TXNL4A SAC3D1 YWHAQ PPP1R2 TP63 FBXO7 CPAP ARHGEF7 KIF11 CTSD LIN9 FAM111B ADAMTS1 MACF1 NCS1 PKNOX1 CDC25A PSMB11 PWP1 KNTC1 JMJD1C SERTAD2 CAMK2D NNMT PLK5 OSER1 POGLUT2 E2F4 CDKN1B ASF1B MEPCE ZWINT DTYMK RIDA RRM2 DEXI RAD9B USP9X KIF20B TRIM35 CKAP5 ARMC1 DBF4B G2E3 NUP58 MDM4 RAB1A EIF4E PIK3CD INS PRKD2 ID2 TSN GEM HAUS2 PCF11 MTCL2 BANF1 DDB1 PPP2R3B PSMA5 RCBTB2 G0S2 FGA TXNDC9 RCAN1 SNX18 MAPRE2 LNPEP C6 PPP2CA ANKRD18A ABL1 DIO2 B4GALT1 USP21 PANK2 BCL2 GRPEL1 GLI1 ALMS1 SKA2 CSNK2A1 RHPN1 NPM1 CENPV ANAPC10 TFF3 UBE2I SLC39A10 MAN1A2 SH3BP4 PAX6 RAN PRIM1 CRADD CDC23 KLHL13 BOD1 CDCA5 VCPIP1 IL1A CENPC INTS3 CDCA7 RCC2 DTL MCM3 DCTN2 NUP188 PLK4 PSMB7 SHTN1 AZI2 CTDNEP1 CETN2 FOXO4 PRPF38A RDH11 HMG20B STK24 CBX5 EMD AKT1 GOT1 MRI1 E2F8 RPA2 CNOT9 USP37 PTPN3 AURKA PHB2 CNOT3 ZC3HC1 TSC22D1 DYNC1H1 TPRA1 SKA1 ORC2 EIF4EBP2 LRIF1 SS18 EPGN SMAD3 DCAF16 PPP1R10 CEP164 GATA2 NES HASPIN ADCK2 SYNCRIP IDO1 LTN1 BACH1 ZNF655 LYAR PCDH7 HSPB8 TIMP1 CENPE ERCC4 BRINP2 ASCL1 TRIAP1 LTBP2 WDR90 NUP160 CHMP2A PAK1IP1 SKP2 TMEM138 ORC1 WSB1 AKAP8 CENPP ZNF414 PHF13 BRD7 CNOT2 PSMD7 LZTS2 CTDSPL ZBTB17 CENPM C4A HAUS6 RAD17 SRGAP2C CASP3 INTS8 ERCC3 HPS4 PSMD12 FAM110A EIF2A PPP1CA TMCO4 CASP8AP2 STAT5B RAD51AP1 RRP1B LARP7 SBDS RAD1 NOS1 TYSND1 PLCXD1 TRIM73 MGAT2 ANKRD17 GORASP1 AGFG1 ANKRD40 TRMT2A EMP1 PDPN PRR11 CNOT12 KMT5B PHIP GDNF CIB1 DEPDC1 MISP DCP1A ANK3 CUL4A NDC80 MSH2 CDKN3 TULP4 PIDD1 KIF22 CRYBA1 CEP85 ZW10 DYNC1I2 EML1 NEK11 PRKCA CCDC8 CCNE1 NSUN3 CCND3 PPP1R12B TTLL7 TFDP3 KLF11 KIF3B NUP98 PRC1 RASA1 ORC3 BTG3 SP1 CENPT C4BPB ZNFX1 PSMB2 SLC34A1 CYTH2 CDCA8 NLRC4 PTPN11 FGF2 PRDM5 KLHL21 CEP55 CREBBP PRKACA TFDP1 MCM2 TRIM69 CKS1B RAB23 FBXW11 UBE2J2 PSMA3 BCLAF1 DMRT1 RNF113A RSRP1 RANGAP1 HUS1B LTO1 CDK1 LIPH CUL5 ZNF98 KIF2B MAPRE3 TIPE1 PSMA2 CUL4B SEH1L WEE1 AKAP9 CCDC14 KMT5A NEDD1 APEX1 SRSF10 RECQL5 CNIH4 PPP2R2D RUVBL1 NFE2L2 NEK7 CTR9 MTSS1 NUP43 SUN2 UBE2E1 DEPDC7 DNAJC6 ILF2 CDK10 PDS5B NUP155 MSL1 OIT3 PSME2 ANP32B WIPF2 STOX1 CNN2 ARHGEF39 PSME4 CDC73 UHRF1 FBXL20 NIPBL TTN LATS1 ATR L3MBTL1 CUL9 POMZP3 GRK6 BRCA1 PSRC1 PNN CYTH3 PRR16 YEATS4 AHCTF1 WAPL CHMP5 ZFX RPS3 CASP2 RPS6 SPTBN1 DHFR EREG PLAG1 MAPRE1 OVOL1 VPS72 ENTREP3 GNB1 CENPN DYNC1LI2 SMAD2 RPS27L MITD1 LMNB2 ANAPC16 PBX1 B9D2 NFIA GOLGA8B JAG2 ALKBH1 PDS5A CEP57L1 NUP107 TUBGCP4 RBL1 DCAF7 STIL E2F5 ME3 PLS3 PSMB10 NUP62 RCCD1 HSPA13 PTPN6 MAGI2 NUP133 TXNRD1 RAB3A PRCC LONP1 HSF2 XPO4 UACA PPP2CB HSPA2 CEP126 TRIM71 FLAD1 XPC KAT2B PCBP4 ITGB1 EYA1 IGF1 HLA-DRB1 TSG101 CDC42EP1 AGPAT3 ADGB PSMA6 CDC42 TREX1 ZNF281 TRIM32 VPS25 MRPS2 SLC17A2 CDKL5 WDR76 ENSA CAPS MCM10 COQ9 CCNF ZNF217 NKX3-1 LIN37 NRDC ASXL1 SELENON MDM2 E4F1 XIAP TDG HMGCR RSRC2 PLAU CHMP6 MRPL19 ADAM17 THRAP3 CPLANE1 CEP290 SNUPN ERCC2 ZNHIT2 CCP110 CCDC107 NSMCE2 DDIAS APC2 RGCC MAP10 SRD5A1 NCAPD2 CETN3 STAT1 NEK3 UNC5CL MAP3K2 CDK5RAP2 BBS4 RMI2 SHCBP1 ZBTB7A RNF40 FZR1 RFC4 PSMD2 MYCBP2 TNPO2 GAS6 OSBPL6 PRKCB BIRC7 IQGAP3 PRIM2 PASK ZNF521 RB1 CHFR TNPO1 AURKC OBSL1 BIVM KDM8 HMGB3 VTA1 PBRM1 ZNF268 SLF2 SPAST RAE1 TENT4B ADAM22 GTPBP8 SGO2 CDT1 LATS2 ESCO2 TAOK1 RPL13A MED31 BMP2 XRCC2 RACGAP1 PAK3 CALM1 USB1 PRMT2 CTNNB1 SPDYA LPIN1 KNL1 FAN1 HS2ST1 ANKLE2 CCSAP BIRC5 ID4 FEN1 MCPH1 ASPM NUDC PSMD9 KCTD9 ELP3 GOLT1A GINS2 STK17B TMPO KANSL1 BRCA2 PLIN3 PSMF1 CDCA3 CDCA7L UBL3 H2AX SDC1 NPAT SNX33 GADD45B EFHC1 DYRK1A PATJ CNOT11 WWC1 EDN3 SPRY2 POLE CKAP2L IL1B CTDSP2 HGF LARP1 RDX TEX14 MNT BCAT1 ERCC6L PSMD5 CALD1 BBS2 PSMB4 KIAA0586 MYH10 CTC1 ARGLU1 CTDSP1 ZWILCH APC CFH CEP250 PTEN LPP CDH24 PSMC3 LSM10 BIRC3 IFIT1 PHOX2B SGO1 RNF141 ATF7IP ANP32E PPAT NR5A2 TUBGCP6 NUFIP2 TOM1L1 PAK4 SIRT1 DAPK3 SYF2 ERN2 NUP153 CDK3 PCM1 SERPINB3 EBI3 CCN4 ZNF24 PTTG1 MRE11 FRS2 CKS2 HAUS4 HAUS1 PLRG1 SLBP HOXA10 GABPB1 PINX1 VCL AP3D1 SHC1 LCMT1 SYNE4 LYRM7 PDCD6IP ANLN MND1 RBM8A KLF9 BRD8 FOXM1 TRIM45 DSP CHMP7 HRH1 TP53 KCNC4 CDC27 TAF15 HAUS3 SMC2 GAS2L1 SPIN3 OPN3 PYM1 BARD1 LRIG1 ZBED5 ZC3H12D TCERG1 RRS1 BAX ANKRD10 PAFAH1B1 STAMBP ITGB3BP TFDP2 TICAM2 ECT2 DUSP4 NUP205 PSMA7 CENPI PHTF2 AKAP13 CDKN1C HSPA1L CDKN2AIP LIN52 BRCC3 MAP2K6 PNPT1 GMNN CAMK2G CDK11A PSMD6 CDC26 OLR1 VPS37C AATF CDK6 TCF7L1 ZSCAN5A FBXO5 CLTC KIF14 CYP1A1 TICRR INSIG2 DUSP1 RHEB CUL7 MAX RAD54L CADM1 SV2B RHOU ZPBP CENPK MBD1 RINT1 FANCG CEP192 CETN1 CUL3 BMP4 CCNG2 PTGER3 CDK11B CDK2 TAF9 EXTL2 CHAMP1 SMARCD3 TPD52L1 CNOT1 NFIB PLAGL1 SPIN4 CCNB2 C2orf69 PMF1 CDC6 KIF2A GON7 KIF15 RPS27A INSR DYNLL1 TRIM59 PSMB5 REXO2 AURKAIP1 HAUS8 VRK1 ACTR1A PPP2R1A UVRAG PPP6C PTMS DSN1 E2F3 ATF2 DMXL2 E2F7 SOS1 CENPA DLG1 PSMB6 NHERF1 MEN1 TOP1 UBE2C AHI1 PSME3 MAD2L1 VPS4B AAAS PDGFRB CTNND1 LNPK CD24 CENPX RCC1 C3orf62 CNOT4 ANTXR1 MNX1 PSMB9 PSEN1 CNOT7 HIPK2 HAUS5 PCID2 HERPUD2 EPS8 EIF2S1 DCLRE1A PKIA MCM5 NCOA3 PSMC4 CDC25C MYO16 CCNB1 POM121 TK2 PPP2R5D PPP1CC SNX9 CRLS1 ORC4 BUB1B SLTM CCNK CDC16 BLM MATN2 GTF3C4 CDKN2B PKN2
Column: Table1.xlsx-Table_S1_Genes_associated_with-Unnamed_11

Genes (203): GDNF MT3 KDR SLC39A6 HSH2D NOL3 NEO1 IFI6 ACADS PRKN BCL2 ATP5IF1 ARF1 MYC SLC11A1 SLC39A13 BAD PICALM ERFE SLC39A10 MICU2 BCAP31 CP ATP2A1 FTHL17 LRRK2 FBXL5 PPP3R1 YWHAG PCCB RHAG BBC3 BNIP3L RAP1GDS1 ACADL SFXN3 SLC30A8 ATP7A PPP2R3C SLC30A4 RACK1 PRNP FIS1 RHOT2 CAMK2A GZMB MOAP1 SFXN1 SLC22A17 SCARA5 LCK BDH2 EPAS1 PPP3CC HADHB ACADVL SLC39A12 NUBP1 STEAP3 SLC8B1 TGM2 S100A9 YWHAE TFDP1 GCLC HADH ANXA6 YWHAZ NMT1 SCO2 FTH1 HAMP ATF2 DCN HFE MCUR1 ACO1 TFR2 HMOX1 HYAL2 FLVCR1 TP73 S100A8 ECI1 MELTF EIF2AK1 MCEE ECHS1 HPX SLC39A7 DYNLL2 DISC1 TTC7A STEAP2 BLOC1S2 MMUT STEAP4 YWHAB TFRC ABCB7 RTL10 CYBRD1 SLC25A37 BMF B2M COMMD1 PPP1R13B HIF1A SRC SLC25A28 FTL ABCG2 REXO2 STEAP1 GDF2 F3 SFXN2 SLC46A1 SLC39A4 ACAA2 BID MCUB LTF MLLT11 ALOX12 DECR1 EYA2 GCLM TP53 BNIP3 MAPK8 BAX ISCU HADHA MYOC SLC39A5 FXN HEPH YWHAQ SLC8A3 SLC9A1 MCU MICU1 SRI SLC39A14 ACADM ALAS2 E2F1 HMOX2 NDFIP1 SCO1 HEBP2 TSPO IREB2 SLC31A1 CUTC DYNLL1 EIF2AK2 BTBD9 ATP7B BCL2L11 SFXN4 EPB42 TP63 MTCH2 CCK SOD1 NGFR HJV YWHAH THEM4 CCDC22 PRND ATOX1 SLC30A5 MT2A TP53BP2 SLC40A1 SLC31A2 XIAP APP SLC30A1 PMAIP1 SFXN5 CASP8 BMP6 LCN2 P2RX7 ATP2C1 RHOT1 SLC30A7 SFN SLC11A2 SMDT1 TMC8 SMAD4 ABCB6 TMPRSS6 IMMT SLC39A8 PCCA TF FTMT
Column: Table1.xlsx-Table_S1_Genes_associated_with-Unnamed_12

Genes (300): SHARPIN PRKCZ CDK2AP1 GSN CYLD TANK CASP6 IRF9 MAP3K3 KCNH4 EGFR LMNB2 PPIA NFAT5 SMPD1 GAS2 ATF2 BRAF MKNK2 TLR4 IL1B ETS2 MEF2A VDAC1 MAP2K2 RELA CHMP6 PIK3CD STAT1 TAB2 VPS4A CREB1 RACK1 MET CREBBP HDAC3 NRK STAT5A HMGB1 TAB1 BFAR TGFB1 BID CHMP7 TNFSF12 SYK JAK3 PLA2G4A LMNB1 PIK3CB RB1 FTL MLKL IL1A SPTAN1 STAT4 RASA1 TGFBR1 TRAF1 CHMP2A RPS6KA2 MAP4K5 NLRP3 DAXX TPX2 SF3B3 MAP2K6 CASP9 CASP7 SLC19A1 MAPK12 CHMP4B CHMP5 DEDD MYC IFNG TRADD IL33 PRKCH TNIK RPS6KA5 MAPK1 CHMP1A PARP1 PFN2 TRAF5 CRADD BAX CLTC EPHB2 MAPK6 RBCK1 ADAM17 MKNK1 CHMP4C RALBP1 RFC1 RIPK1 SMPD2 EZR CHMP2B ZBP1 NUMA1 CASP1 ALOX15 PDPK1 STAT5B PFN1 GLUD1 MADD MAP3K5 CEBPA MAP3K7 CASP2 MAP4K3 TRAF2 CD7 JAK2 SRC VDAC2 CXCL8 USP21 MAP2K4 TNFAIP3 TUFM NFKBIA TP53 MAPK8IP3 MAPK10 PTPN13 STAT6 TNFSF10 STAT3 FAS NFKB2 PYCARD PRKCI AGFG1 EIF2AK2 MAPK8 SQSTM1 JAK1 EP300 CAV1 JUN TLR3 HSP90AA1 TNFRSF25 CHUK TRPM7 IFNB1 PPP2CA RPS6KA3 MAP3K10 MAPK11 STAT2 MAP3K9 BCL2 CSNK1A1 PRKCQ PTK2 TYK2 RPS6KB1 TNF TGFB2 MEF2D CDK11A CFLAR FASN CASP3 HRAS AKT1 TRAF6 BTK FOS GDNF RAF1 PRKCD MAP2K1 PSEN1 ACOD1 DFFA SPATA2 ROCK1 TNFRSF1A MAPK7 ARAF MAP4K1 TGFB3 MAPK3 HOXA7 MAPKAPK5 MAPK14 AIFM1 BAG4 PIK3R1 CAD MAPK9 MAP3K13 BAK1 TNFRSF10A MAP4K4 MAP3K11 RPS6KB2 MAPK13 MAPK8IP1 CASP8AP2 DIABLO MAPKAPK3 MAP3K2 ETS1 RPS6KA4 B4GALNT2 NFKBIL1 RNF31 PIK3R3 MAP3K4 MAPK8IP2 FTH1 NSMAF RAC1 TNFRSF6B CDK11B PRKCB ARHGDIB CASP10 ELK1 GLUD2 TNFRSF1B ACTG1 PPID FADD EGF HSPB1 MAP3K6 VDAC3 CAMK2B MAP2K3 NFKBIB DNM1L FAIM2 CAPN1 IFNGR1 PAK1 SLTM TONSL PRKDC ALG2 CYBB PSEN2 IFNGR2 MAX NFKB1 IKBKB PRKCE SP1 PRKCA RAPGEF2 TICAM1 MAP4K2 FAF1 PAK2 PKN1 CASP8 TNFRSF10B NFKBIE MAPKAPK2 TXN PIK3CA NR0B2 PGAM5 NCS1 GRB2 MAP2K5 MAP3K1 CHMP4A MEF2C MDM2 CYCS RFFL FASLG MAP3K8 MAP2K7 ETFA RPS6KA1 DFFB MAP3K14 DEDD2 BIRC2 MAP3K12 SHC1 XIAP RIPK3 APAF1 IKBKG MAPK4 PRKCG PIK3R2 BIRC3 CAPN2
Column: Table1.xlsx-Table_S1_Genes_associated_with-Unnamed_13

Genes (7): MPO MIA MMP1 PADI4 CAMP SLC8A1 ELANE
Column: Table1.xlsx-Table_S1_Genes_associated_with-Unnamed_14

Genes (297): MIF CRADD BRCA2 UBE2V2 ING4 CNOT6L CXCL12 SIRT1 PIK3R1 BABAM2 ZBTB32 GRB2 PRKCG DYRK2 ADPRS CDC5L RPS27L CRIP1 UBC ZNF385A USP10 CDIP1 MRPS9 BOK NPAS2 RIF1 E2F4 PC MGMT ANKRD1 CIDEB USP28 TFDP1 FBXO31 BCL3 TAF9B SPRED2 AIFM1 REXO2 EYA3 BCL2L12 GTSE1 ABRAXAS1 RNF168 MRPS28 E2F7 DGKZ PMAIP1 H2AX SHISA5 BAD CDKN1A SP100 RAD18 EEF1E1 EYA1 GIGYF2 BRD4 SFRP2 CBX8 OGG1 PLAGL1 ERCC6 PARP1 CLSPN E2F1 RINT1 CPAP DDX5 CRY1 CD44 FOXO3 MAPKAPK2 RGCC MUC1 HMGB1 MRE11 CASP9 BCL2L2 PRKCD MSH6 RFC3 PRKDC ABL1 ING2 CNOT11 BCL2L10 ARTN PRMT1 IKBKE MAPK14 ATM SOX4 PAXIP1 NSMCE4A HTRA2 SLF1 CUL4B RNF146 CNRIP1 TMEM161A EP300 BAK1 PPP2R5C CHEK2 PNKP FGF10 RBBP8 RFC2 MYC FNIP2 CDC14B TAF9 PLK5 RBX1 BCL2L11 NFATC4 GML UIMC1 ATRX MDM2 CNOT7 RFC5 CNOT4 RPA1 FANCI WNT1 UBB CNOT9 EPHA2 SPRED1 BLM CDKN1B ERCC8 USP1 POLR1A CLU PLK1 BRSK1 PCBP4 BRCA1 CNOT10 PHLDA3 BCLAF1 KAT5 PGAP2 RFWD3 CNOT3 HIPK1 TP73 CCND1 EGFR APBB1 NKX3-1 BCL2L1 TNFRSF1B PYCARD CDK2 RPS3 PLK3 PIDD1 TFAP4 SPIDR BID HIPK2 MDM4 NDRG1 HMOX1 CNOT1 DDIT4 RPS27A RPA2 RFC4 POLD3 ARID3A UBE2N TFDP2 BCL2 MOAP1 CHEK1 POLB FEM1B NSMCE1 FOXM1 SLC19A1 MAD2L2 USP47 NUDT16 HIC1 MRPS26 BATF POLD4 CCNB1 SYF2 CDK1 CNOT12 WAC THOC1 CDK5RAP3 TRIM32 TRIM28 ACKR3 TOPORS SMC1A SKIL PML AURKA NPM1 FBH1 RPA3 TAOK1 FBXO5 CNOT2 BRCC3 BAG6 TPT1 CNOT6 USP32 XPA POLD1 RBL2 ELL3 POLD2 DDX39B ANTXR1 FZR1 LRIF1 CCAR2 THOC5 HMGA2 RBM38 RNF8 MAEL MSX1 POLR1B FOXN3 HSPA1A FOXO4 BTG2 IFI16 TMEM109 SFN AEN RPS6KA6 TNFRSF1A NEK11 TIGAR TP53 CDKN2A SNW1 MLH1 CDKN2D SLF2 HNRNPK GADD45A NUPR1 CASP2 MSH2 MYO6 CDC25C RAD9A UBA52 PIAS4 CEP63 BAX DEPDC1B CARM1 CD74 TRIAP1 NBN PLK2 PLA2R1 DTL APEX1 UBE2B MCL1 BCL2A1 CEBPG SETMAR TAOK2 S100A9 RFC1 ATR DDB1 TAOK3 CNOT8 NEK6 MRPS35 KDM1A INSL6 MRPS11 PRPF19 CUL4A BABAM1 KDM4D TNF TP63
Column: Table1.xlsx-Table_S1_Genes_associated_with-Unnamed_16

Genes (600): CSNK1A1 EVI2A PGAP3 BEX3 CDCA7 SMAD4 SOCS4 PHIP CHMP2B MAGI1 LPP CRABP2 HSPB8 CALU NDEL1 BTG3 RPS6KA3 DUSP5 CYBRD1 PSG2 HNRNPA2B1 OAZ1 PPME1 MYDGF CDC25A CEPT1 FUT4 IL12RB1 KSR2 IL27 SEC22A RYBP PRSS23 CAB39 IRS2 TP53 HOOK1 KLHL7 PPP2CA HK1 ID1 JAK3 MSX2 ENDOU VASP HNRNPD CIB2 CCL13 RHOD ARPC1B ITGB5 OSBP SNX17 PDE4DIP MET SLC25A46 CXADR AHCY IL18R1 ELANE RESF1 LRMDA ZFP36L1 RPS6KB1 CCNL2 LCN2 SOX7 SOX9 ATP5ME PC MINK1 ADAM12 DAB2 EML4 GYPB FBLN1 ACTN4 GIMAP4 IL27RA CYB5A CASP8 IL23R GABBR1 CD80 SERPINE2 EIF3L CSF2RB SLCO2A1 NLRC4 HCRT COPB2 DLX4 SLC35F5 RIN2 PHACTR2 POLR2D DHRS7 RAB11B NNMT IL10RB GCLC PCK2 LCK PAFAH1B3 LRBA FOXP3 ELL2 IFNGR1 ELF4 EFNB1 PITPNC1 CASP6 LEF1 GZMB TAL1 TLR4 SLTM SLC9A6 GSDMD ATRX AP1S2 STAT6 PDCD2 HCLS1 VCAM1 CHMP3 ATP6V0B SP140 MTMR10 NRK SEMA4D SNX8 NGF IL4R RAB7A PHF3 RC3H1 ADH6 RORA USP1 C3AR1 NT5C3A TCEA2 BCL6 CD84 NLRP1 NDRG1 AP3B2 HSD17B10 ERMP1 BCL3 CDC37L1 TNF PUDP RBBP6 ALDH3B2 CXCR4 GTF3C4 PRMT1 NOD2 TMEM64 DCTD LDHC ADSL HRAS ZNF331 RPL7A IL23A WNT5A GALNT2 ATF7 IL33R HMGB1 POFUT1 PPP2CB SP3 GALC ADAMTS3 IL11RA FBLN2 DSC2 IGF1 CEBPB KIF14 PAPPA IL4 AIM2 LZTFL1 PPOX DBT POLR2F NLRP7 NOD1 FLOT1 ARF1 SLC6A12 PON2 TP63 PRLR LOX MT1X GPX4 AVPR1A PTGFRN ETS1 SKAP1 SYK PPP2R2B UBR2 MYD88 PTPN18 SAA1 ADAMTS1 RAB43 TLE1 FGF13 MPP3 EBI3 CYP19A1 CTCF RBM5 SLC6A1 ENPP5 DSC3 ITGB1 HELZ WWOX IL17D SCAF11 PJVK PTGER4 RHOB PPP1R12C SLC11A1 HOXD9 TRAF6 UBE2N PTH SGCB SH3D19 MAST2 PXDN PRPF38B PRELP TFPI2 MED17 DLG1 NRCAM DHRS3 ATP6V0A1 TMEM158 NRP2 TCF4 RBM6 SEM1 LIG4 PFN1 HPCA COL17A1 ZMAT3 RAP1GAP2 SLC22A5 MFSD6 PPP1R14A LINS1 QPCT SERPINB2 EGR2 CD36 INSL4 CKS2 SLC6A5 CHMP2A SEC23A DUSP8 APPBP2 RAB6A GSDMB MT1H CXCL13 PTPRCAP STAT3 MDM4 ARPC3 TPR SCD RELB ZNF638 IL6 EPS8L1 ADAM11 HNRNPC PYCARD ACSM2A GSDMA HPRT1 STAMBP C1D DDX18 FOLH1 NET1 POMP IL1A MARK3 TLR6 IL12B LRRTM3 PRKACA SLC18A2 MEF2C FEM1B TOPBP1 CHMP7 TXNRD2 LIMS1 SSR3 CHI3L2 RUFY3 TCF7L2 PRKAB2 CREBBP CPSF2 RBL1 STK39 STAT1 PPA1 DSCAM MOK CD69 NCKAP1 TMBIM4 SVIL HEXB CYP39A1 ROPN1L FN1 FGFR4 MYO5B ERICH1 DDX11 BAK1 CD53 CCL19 TAF10 IL18 SIAH1 LDHD HSF2 CHGB GOLGA4 CHMP4B CHMP4A ZNF518A PPP3CA HGF COG6 CTNND1 PRDX4 TFDP2 ATOX1 AP1G1 CCR2 ERBB2 EFNB3 PLPPR3 PHLDA1 ITGAL SLC6A2 HAVCR2 KLHL6 DIS3 INPP1 SYNC SPTBN1 USP9X SLAMF1 CYBB EGR1 OSTM1 DOCK2 ASMTL KIFC1 THOC1 SLC30A5 SLC7A6OS USP12 BAX SOCS6 RIPK2 CIRSR GPD2 TIE1 NLRP2 IL1R1 ABCC1 ZNF507 HIBADH KRT13 TPM1 GM2A CDK14 STAU2 SGPL1 IL1B RAB9A TP53I11 PPP3CB GSTA2 IQGAP1 PLCL1 BAP1 MEMO1 SEMA7A GGA3 PTPRN2 C1QTNF6 CRYAB LRP1 AMPD3 ANXA1 ANKRD11 CASP5 APBA3 CASP3 RAB2A FADS1 CHMP6 TNFSF4 IRF1 MITF KCNK1 RARA DCT MYH10 AKAP6 MGAT2 MTA1 ACE IGFBP1 CNN1 PTPRK IFNGR2 PDCD5 ERCC5 SOS1 PER1 FMO4 EIF4E TAF1C RABGGTB RHOBTB3 NLRP6 TOX CCNC IRF2 BNIP3L KAT6B CREBL2 LRRFIP2 CASP4 GSDME COL3A1 XCL1 PCDH1 TIRAP ITGB8 CYP51A1 PTPN14 TIA1 MMP7 GOLPH3 HIBCH PRKCZ PRG2 ENTPD1 SERPINB6 ARNT MOGAT2 UTP3 MECOM FGF2 EPHA1 CD86 IGFBP3 PBX1 CCL28 GSDMC ALDH9A1 GBP1 IL33 LIPC SIRT5 MORF4L1 PDGFRL PCSK5 DOCK4 NMT1 TNFSF18 ST8SIA4 VDAC3 ITIH2 CCNH SEMA3B HLX TBC1D4 POU2AF1 RNF168 GADD45A PLCG1 PCYT2 MYB CASP1 CXCL2 TWF1 UBTD2 CLASP2 PRKD2 IL18BP S1PR1 EIF4A1 NDUFB6 GDF11 SOD1 SLC1A3 CASD1 PSG1 DIPK1A WDR11 CCN2 HNMT CYCS SOCS5 STAT5B CD8A TNFRSF10B SLC31A2 POLR2A PPP1CC SH2D1A VIM CCND1 SPIDR N4BP1 CNKSR2 SEMA4A NFYB SUOX RAB1B CSDE1 NLRP10 DLGAP5 PDCD10 GTF2H2C INPP5A LMO2 RBP4 TBCA TEFM PLD6 HBEGF NELL2 ALDH8A1 DAXX BDH2 CHL1 RUFY1 PDHA1 UGCG ITPKB CNKSR1 PRKAB1 CHRNE AGPAT1 PRKACB SLC35B1 PAWR TGFB3 GLRX BCL2L2 RNF2 IRF4 NLRP3 CHMP4C COPS7A AKAP12 CTDSPL RIT2 ESD CASP9 IL16 ATP7A NCOR1 ARNT2 EGFR LCP2 MAN1A1 CRHBP RBM3 FRZB ACTR3
Column: Table1.xlsx-Table_S1_Genes_associated_with-Unnamed_17

Genes (153): ZNF589 CDK19 ZNF700 ZNF414 STC2 CXCR5 E2F2 TNFSF8 HOXA1 PLA2G2D PRKCB JAK3 ATXN7 MXD4 DMRTB1 RRAS2 CD27 KDM5D DDX19A CSNK2A2 SGSM2 CLNK PTPRC HK1 NR2C2 TP53INP1 ZNF81 TNFRSF12A ZNF557 MORF4L2 CD247 YIPF6 MAP2K1 NKTR ICOS RNF121 TMC8 CYTIP YWHAG RASGRP2 CRLF2 ANO1 HDIP1 FRMD4A CD3E MTHFD2 PTPN22 CR2 FXR1 HPRT1 PAX5 SLC2A3 STAMBP MAP3K14 ICAM3 YPEL1 CCDC88C GNG10 BARD1 CBFA2T2 FLT3 DCBLD2 TCL1A LTA CUL9 PCMT1 ABCB1 AIMP2 EFNB2 TRAF3IP3 USP9Y ITK MAP4K1 CD5 P2RY14 WDR54 ZNF554 RAD9B ATP2A3 MYO1H NDFIP1 DNASE1L1 SAP30L FAM78A CRTAM NFIA ZBTB49 WDR48 AICDA MS4A1 PLS3 GAPT PLAU ING5 IL2 BLK CYP19A1 IL16 CD40LG ITGAL SENP7 ZNF250 LY9 SSB PASK TOMM34 CD48 CD22 ZNF831 SLAMF6 ZAP70 LMO4 SLC7A6OS PDGFA IKBKB ITSN2 KCNA3 INPP5D TBC1D2 CD3D CBLN2 CD28 BATF PIK3R3 LAT SLC23A1 MAP2K7 NUBPL CD19 EZH1 CD79B CDKN2A P4HA1 SLAMF1 WDR19 SH2D1A DCLRE1C ZC3H12D CORO1A PSMD7 C3orf70 PGK1 FRAT1 FZD3 LCK PCTP GZMM BTG3 PTPRCAP ESD MRPL10 METTL5 USP10
Column: Table2.xlsx-Table_S2-Table_S2_The_cell_death_associated_prognostic_genes_based_on_univariate_Cox_analysis

Paper: PMC11578999 (part 2 of 2)
